Paper: PMC7003355
Gene lists read by software from the paper's tables and supplementary files (Rummagene). Names were converted to human gene symbols, whatever the organism studied; row order is not kept.

Column: 13045_2020_845_MOESM1_ESM.docx-0-Table_S1_Primers_used_in_present_study
Caption: of target genes. Primers used in the present study were listed in Additional file **1**  Additional file 1: Supplementary Tables; Description: Table S1 and S2
Genes (6): NT5E MYC SOX9 POU5F1 SOX2 KRT8
